Paper: PMC8719163
Source: Rummagene, which extracts columns of genes from supplementary tables. Genes are given as human symbols even where the study used another organism, and not in the table's order.

Column: fgene-12-789512.nxml--Nearest_gene
Caption: S1. These SNPs were mapped to seventeen physically distinct genomic regions (Figure 1 and **Table 1**)  Summary of the association results of seventeen independent leading SNPs with p < 5.00 × 10–8 identified by the GWAS meta-analysisSEDPH2VRK2SPATS2LCACNA2D2DOCK3STAG1TOMM22P6SOX2-OTGPM6AMAD1L12159437BNIP3LLETM2WBP1LWSCD2MPHOSPH9FRYKCNG2
Genes (13): DOCK3, SPATS2L, DPH2, GPM6A, WSCD2, STAG1, VRK2, KCNG2, CACNA2D2, MPHOSPH9, WBP1L, FRY, LETM2
